Paper: PMC9659077
Source: Rummagene, which extracts columns of genes from supplementary tables. Genes are given as human symbols even where the study used another organism, and not in the table's order.

Column: ijms-23-13444.nxml--Protein
Caption: blocked with 5% dried skimmed milk powder in Tween-TBS for 1 h. Primary antibodies (**Table 1**)  Characteristics of primary and secondary antibodies used to measure protein expression by Western BlotGIRK1GIRK2GIRK3GIRK4RGS7β-actinRabbit IgG-HRPMouse IgG-HRPGoat IgG-HRP
Genes (5): KCNJ3, KCNJ5, KCNJ6, KCNJ9, RGS7
